Source: Rummagene, which extracts columns of genes from supplementary tables. Genes are given as human symbols even where the study used another organism, and not in the table's order.

Genes (6): ACTB, CDC20, GAPDH, LPCAT1, PON1, SPP1
Column: 12672_2025_2606_MOESM4_ESM.docx-1-Gene; 12672_2025_2606_MOESM6_ESM.docx-0-Gene

Paper: PMC12098233
